Paper: PMC8235601
Source: Rummagene, which extracts columns of genes from supplementary tables. Genes are given as human symbols even where the study used another organism, and not in the table's order.

Column: v1.xml-Table_19_1-Gene
Genes (8): FTL, PLA2G6, WDR45, ATP13A2, C19orf12, HEPH, FA2H, PANK2
